Paper: PMC10300820
Gene lists read by software from the paper's tables and supplementary files (Rummagene). Names were converted to human gene symbols, whatever the organism studied; row order is not kept.

Column: marinedrugs-21-00330.pdf-62-Gene_Name
Genes (11): CSNK1A1, CXCL2, DUSP1, EGR1, EGR2, FOS, JUNB, MEF2C, PORCN, PPM1A, PRICKLE1
